Paper: PMC13672581
Gene lists read by software from the paper's tables and supplementary files (Rummagene). Names were converted to human gene symbols, whatever the organism studied; row order is not kept.

Column: DataSheet1.pdf-0-Antigen
Genes (22): IL3RA, CD69, NCAM1, CD8A, MCAM, CCR7, FUT4, CD14, CD4, CCR10, CD27, PECAM1, B3GAT1, IL7R, CD19, CD28, FAS, CX3CR1, FCGR3B, CD38, THBD, PTPRC
